Paper: PMC3787955
Gene lists read by software from the paper's tables and supplementary files (Rummagene). Names were converted to human gene symbols, whatever the organism studied; row order is not kept.

Column: pone.0074879.pdf-3-Genes
Genes (6): ELL3 CES1 ECI2 HMGA2 GCSAML TIAM2

Column: pone.0074879.s001.docx-2-Associated_Gene_Name
Caption: 505, 966, and 60 CNVRs were identified by the 4 programs (Table S1 in **File S1**)  Additional tables: Table S1: CNVRs identified by GADA, PennCNV, QuantiSNP and CnvPartition. Table S2: Description of the 249 CNVRs detected in the swine genome. Table S3: Genes in all the CNVRs retrieved from Ensembl Genes 64 Database. Table S4: Genes searched in DGV. Table S5: Significant GO terms of the Genes. Table S6: Significant KEGG pathways of the Genes. Table S7: List of the overlapping QTLs. Table S8: Genome-wide significant SNPs associated with intramuscular fat (IMF). Table S9: Genome-wide significant SNPs associated with marbling. Table S10: Genome-wide significant SNPs associated with moisture. Table S11: Genome-wide significant SNPs associated with color score. Table S12: Genome-wide significant SNPs associated with lean meat in ham. Table S13: Genome-wide significant SNPs associated with lean meat weight. Table S14: Genome-wide significant SNPs associated mean corpuscular volume (MCV). Table S15: Genes in CNVR149. Table S16: Genes in CNVR31. Table S17: Primers and probes used in QPCR validation.(DOCX)  Click here for additional data file
Genes (1320): A1CF SCYL1 VPS28 FAM180B RPL24 PELI3 TINF2 DNAH11 FCRL1 SRRM5 FOLR1 C1orf94 AGBL2 CYTH4 TRIM68 ZBTB38 ZNF365 ZNF70 RUNDC3A TTBK2 SDK2 TBKBP1 RNF26 RAVER1 KMT5A GRN REDIC1 PAQR9 EMID1 KCTD10 KNDC1 HNRNPH3 STARD3 RPS19BP1 AFG1L TMEM163 POU2AF3 HID1 TSPO LRRC43 UTP18 PPP2R3A SLC35E4 TEX2 HMCES JPH4 PLD4 TTC5 LRRC46 RMP64 STOML1 KBTBD6 CTLA4 LYSMD2 TMEM184B CLDND1 TM2D2 PDCD4 DNAJC7 ANAPC16 ALKBH2 SPTBN2 GUCD1 LIN54 UROC1 TSGA10 PIP4P1 GGA3 CFAP46 FZD3 TRAPPC11 OR51S1 SLC39A14 STAT5B ASPHD2 BCL2L10 ZDHHC7 TCERG1L ACSL1 ZRANB3 C10orf53 B3GNT4 SHISAL1 MRPL30 ACMSD VEZF1 ATG7 GUCA1A MEI1 IL36R WDR27 PTPMT1 C2CD2L SH3BP5L GCSAML LEUTX CENATAC ANKRD33 DIPK1A YJU2B KAT7 CALCOCO2 TRIM21 DGCR8 EGLN3 SPECC1L CCDC122 PC CDC27 CDCA5 DHX8 TGFBR3 MORC1 CBL DPP3 RBM45 MTHFD2L GNA13 FAM135A CRACDL STRC LRMDA TSSK2 GRIN2C PTPRCAP KCTD17 CPS1 LNP1 CACNG4 APOBEC3F TMEM131 GNB5 KBTBD7 ATXN10 HEATR5A ECI2 ATRNL1 ACSBG1 OR56A1 CHGA DAND5 PIDD1 SCUBE1 PRPSAP1 DERL3 UCHL3 PLA2G6 C15orf61 OIT3 TMEM243 AIFM3 KPNB1 HTRA1 ERGIC1 FAM20A FGFBP1 IFIT1 MICU3 CD96 PCSK6 SPOP SUFU EMC9 NOVA1 SH2D4B SDR39U1 MSI2 DLG1 FUOM FAM13A SLC66A2 EIF3I LONRF2 CNPY2 HEATR1 ZDBF2 PLCD3 SEC14L2 CKS2 KRT28 CCDC191 SCAF8 SAMD4B MFAP3L SRRD POU6F1 TMEM198 CCS TMEM108 RAD23A SCEL ZCCHC8 CCDC28B DRAM2 TRIM58 TPCN1 LMBR1 ARK2N SLIT2 TRAPPC9 RUNX1T1 HELQ CACNB1 ISG20L2 CEP63 SPATA20 ESPL1 EPHB1 BMS1 PARVG KANSL1 CABP1 LRRC58 APPBP2 CDC6 TXNL4A SLC39A13 NNT TEP1 ATOH8 BICDL1 CLIP1 BRF2 C19orf53 PROS1 LARS2 PKDREJ FIBP KLF5 FHIP1B CTNNBL1 YPEL1 PARP2 ARID5B CINP IQCJ DESI1 LRIF1 TSPAN15 CDK2 RNF10 NPAS1 ZMIZ1 NOSTRIN C6orf132 HECTD1 FAM222A DNAJB8 N4BP2L2 ERN1 ACP3 BTBD1 HORMAD2 ZNHIT2 PHOSPHO2 AMIGO2 GLYATL3 CDCP1 SGSM1 SMPD4 STC2 FGF19 CAMKK2 NEUROD4 MRPL21 CLMB FHIP2B CIMIP2A HCLS1 FANK1 CA1 DDX21 MPP3 ANAPC13 NABP2 SCARF2 ECHS1 KAT6B CTIF SNAP29 NPTX1 BCAR3 CD86 HSP90AA1 BAG4 OAS2 UBR7 ABCA6 PLAAT1 SKIC8 CXCL12 PTX3 RSAD1 IKZF3 DGKZ JAGN1 SNRNP40 RILPL1 NLRX1 TANGO2 PLCL1 C10orf71 IFIT5 NAALADL1 UBTD2 CYC1 CLSTN2 FCRL4 MED13L TMEM134 PPHLN1 CHST10 XRCC3 HPSE CCDC172 PTPRE IFT57 MRM1 NAGS C6orf141 PMS1 HDGF LMO7 TBC1D8 SKAP1 IL16 ZNRF3 QSER1 HRK KSR2 TTLL1 HELT BTRC STBD1 PRRG4 IZUMO3 TESMIN BCL2L13 LMTK1 ABRAXAS1 CDC42BPG EXOSC6 TCTN1 SORBS3 GLYATL2 MCM2 RUVBL1 BECN1 KLHL23 CDC42EP4 DPYSL2 METRNL EIF4EBP2 GHRL FGF3 SH2D2A ABI3BP TGOLN2 MAP3K19 TLE4 ZNF644 SPRYD3 SLK PJVK TRIM3 AS3MT LTO1 STK32C DMXL2 SVOP TDP1 DGKE UBR1 GIT2 RTP1 PTDSS1 STAC2 NPEPPS MME RNF217 MMD SFR1 CEP97 YIF1A PMM1 CYB561 SEC24C DNAJC13 SLC67A2 SEZ6L DRC10 EXTL3 UBQLNL ORMDL2 MAPK1 TRIM47 ALCAM DUSP3 PPM1E DRG1 NXPE3 WBP1L ZP4 DNAJC8 TAOK3 RIN1 PDLIM2 GPR26 SPRYD4 G6PC3 ANKRD37 FSD2 KLHDC4 PNRC1 SAMD8 SRP68 UBQLN3 TWF1 LANCL1 TEX101 SLC26A11 FANCD2 AP3B2 WIPF2 GLRX3 NXT1 SLC29A3 HIC2 DAPL1 EXD3 AADAT CC2D1A ZFAND4 ZBTB7C ZC3H14 ARHGAP27 SENP2 NDUFB7 SMAP1 ADAMTS7 SLC16A8 RPN1 EREG VPS26A CHST13 ARMC8 CATSPER2 SEC13 BYSL MYLK RAD9B C11orf42 PSTK SLC24A3 SUN2 CDAN1 SCUBE2 ZNF518B TP53INP1 ZIC4 PLAC8 DBNDD1 UNC13D CHMP4A CCDC80 HDHD5 MSL1 ACLY SETD5 RPP25 EVPL GLYAT EDRF1 FAM178B PPP1R1B PLEKHA1 LRRC75B ZNF502 C2orf66 TRIOBP EVC2 TBX3 AGO1 GGNBP2 UNC79 ANKRD40 GPR15LG FOXN4 MYG1 CEP170B FOXR1 COPZ1 MGAT5B TLR3 VPS37A COX8C IL17RA ADAM23 TTC24 MRPL27 PDE1B PDE10A WDR97 IL20RB KRT27 NRG3 GORASP2 ADD1 FGF4 DEPDC5 DYDC2 MIEN1 SLC35B4 ELAPOR2 FAM124A SMPD1 UNC45A TMEM41B GLMP ZXDC MAP4K2 GLMN ZNF366 ZNF34 PTCD2 PCYT1A VCF1 NOLC1 TRIM42 GRIN2B FN3KRP HPX CNNM2 BTBD16 RNF157 ANKRD9 CCSER2 FAM216B KATNAL2 BCAS3 FGB FRMD5 PRKD2 VSTM2L NSMF AVEN CYB5R3 RAD51C PPIP5K1 TBXT HECTD4 PCDH15 COQ10B WDR83 HFM1 ART5 TPRG1 RNASEH2C FOXH1 MCU MZT1 GATD1 JPT1 ZNF215 PKP4 WSB2 MYCBPAP SPIRE2 TBX10 TMUB2 KREMEN1 ERICH6B EXD2 HAND2 USP39 ARHGAP1 SECISBP2 USH1G CENPU EFCAB6 ARID2 KNTC1 C1orf198 LRCH3 USF3 TFRC TMEM39A MRGPRD IMP3 AGO4 RANBP1 TSSK1B G6PC2 IRGC SYNPO2L HMG20A SLC49A3 UTF1 ST6GAL2 EEFSEC GYG1 CD8B CREG2 ABHD4 ANKRD39 CDK2AP2 RING1 BEST2 VPREB3 NBN ASPNAT CACNG5 PLEKHG2 IQCH YEATS2 LZTR1 RGR EIF1 EWSR1 SIN3A SERINC4 SNU13 TRIM31 COIL CFAP58 RDX MBL2 PCDH8 CDPF1 ZCCHC17 STOX2 EPHX2 STXBP6 AASDH ZSCAN29 RSRC2 NECTIN3 NEDD8 GET3 IL27RA TMEM42 BOC DDX50 CC2D2B TRAK2 REEP3 CBX5 ANKRD23 CRYBB3 SMC3 TRAPPC4 NRXN2 NEK1 MSRB3 NEURL1 RTL6 ELP3 POPDC2 ZDHHC3 CER1 VSIG10 SCAMP2 TESC BOLL SMAGP GOLGA5 RAPGEFL1 FDXR LRRC57 BCCIP ZFP30 COXFA4L2 CDH23 ACTN1 SERP2 TLNRD1 IL17RE ZNF740 AGAP2 COL19A1 ARHGEF11 CPO ULK3 ZSWIM4 CNGA4 PRR13 RBM20 SLC39A4 KLHL11 SHANK2 SNUPN GOT1L1 HMGA2 CCNB1IP1 UTP4 CDV3 MARS2 OGFRL1 LCK RMND5A PXYLP1 SGMS1 SHOC2 MTERF3 GNAZ UNC5B OS9 ADD3 TWIST1 MAP2 CPEB4 SH3PXD2B KRT25 LRRC72 ZNF501 C14orf119 PIP4P2 OSGEP IER2 ACSF2 MUC4 NAT9 SEMA3D TFG SNX25 DHRS1 DEF8 PALD1 MAMDC2 RAB3GAP1 FRS3 CDH17 ZFTRAF1 SLBP TET1 POLR3D AANAT CCDC34 LIMD2 ZPLD1 BRPF1 TRAPPC2L SF1 CNOT11 NFKBIZ GDPGP1 ICE1 DOCK1 KNG1 TXN2 MTHFSD NUP98 DHX40 UTP11 ADGRB3 KAT2A STRA6 LRTOMT VPS37B FICD NUP133 MTMR3 EXOC7 BAIAP2L2 OGG1 SYK FAM43A PTK2B ZNF511 KRT26 MAJIN NAXE PLXDC1 DHX58 MINAR1 HSPBAP1 SLC14A1 SAMD14 PHF21B SP2 CACNG2 FBXO22 ATP23 BCL2L2 L3MBTL2 SLC14A2 CHCHD10 MLEC PPIG RNF181 BRK1 COPZ2 FBXL6 KLHL22 CIBAR1 MELTF WFIKKN2 FHIP2A TFAP2D POLR3H UNC119B C5orf34 NGFR TAF5 RMDN1 SMC4 COA3 COQ10A MAP3K13 HPS3 EIF2S1 WFS1 ARFGAP3 CASC3 CARF VDAC2 CATSPERZ DOK7 DTX1 IPO4 DEAF1 TRIQK DHX34 ZDHHC2 MAPK10 ZNF35 ABRAXAS2 ANKFN1 EGFL7 COA5 HELB HOMER2 MED12L GPN3 NOP16 TTC8 KIFBP SAE1 PXN UQCRB C10orf120 ARFIP2 TNIP2 TTC13 POLR1F FAM89A CES1 TP53BP1 SLC39A11 PDCL2 TBX5 FXR1 RNF103 AATF SNRPA1 DMTN CCDC92 TSPAN13 ZSWIM8 HMGCS1 TRIM8 ST13 PARVB RNF32 ANKRD13A KLHL41 RAD51B PDIA5 RBM19 PLEKHH1 TIAM2 LRRC59 ESCO2 CLBA1 DYNC1H1 RFX8 RETREG3 SLC12A8 SH3RF1 CORO1C CELF1 ZNF197 MAF1 CRKL SEC22A COMT C11orf24 GOLGB1 MFAP1 MEN1 DIS3 PUM1 TXLNA VIRMA DNAJB11 AGO3 PDZRN4 SIGLEC15 ZNF516 CLN5 NIT2 ZRANB1 MAMDC4 OR1N1 PDS5B UQCR10 LGR4 PTK2 MPST MYO18B CUEDC2 CYTH1 MPEG1 ZDHHC19 GPHA2 TBX21 TBC1D16 PITPNM2 RCCD1 MTRF1 GRXCR1 CMTM5 PSIP1 THUMPD3 CNTNAP1 ADPRS SEMA4C GSK3B CD300LB TNFAIP2 TAMALIN ICAM3 REV1 LCMT2 SUPV3L1 DPCD ADK LHPP PCLO MYO15A CXCL2 SOST MIF4GD TANC1 FCRL3 ZNF445 ZNF45 SEMA4B ZNF575 TRAF2 UBR3 MBNL1 NUDT8 ST8SIA2 STOX1 KLHL33 STRADB TBCD SEMA3E YPEL4 NPAS4 EFEMP2 RAB11FIP1 FASTKD2 EIF1AD ASCL3 NOL11 CCDC183 CFAP161 MRTFA TMEM129 PABPN1 INTS6 C22orf23 NAA25 GLTP FAM149B1 SF3B3 MTRFR LIMK2 PLEKHA3 IGSF11 CPOX FREY1 PPP1R13B SFI1 OTUB2 UPK2 CCDC157 SCP2D1 HEG1 FADS6 NFKB2 BCAN CD79B NT5C WDFY4 PDGFRL BNC1 SH2B3 SETBP1 FBXO21 CCAR2 SSH1 TSPAN14 FRMD3 SLC12A6 PSTPIP1 RNF39 TEKT2 ZDHHC8 FAM135B REST DYNLT2 CPSF1 HAPLN2 UBTF FREM1 ZFAND6 HINFP GRK4 ARNT2 APOD THBS2 TRIM25 DOK2 NCR2 PIAS1 FETUB SIRT1 ZNF404 SPARCL1 TPCN2 ELMOD3 PCBP2 CCDC63 PEX16 SYCE2 TARBP2 FAM117B TTC9B ZNF576 KMT5B BTBD18 HERC4 PLEKHM3 RETNLB PLCE1 LEO1 TCAP CLOCK RIC3 SPRING1 ZNF692 RASA2 PPRC1 ELL3 TMEM203 LMAN2L SH2D6 PM20D2 NPTXR NCK2 TSC22D1 EXOC6 TCN2 ECRG4 CHKA NELFA SLC7A8 ZCRB1 ASB2 MMP16 SLC61A1 RNF208 DDX60 PITPNC1 AP1G2 MGAT4A ACP2 SSB RTP4 CEMIP IRAK3 GOLM2 CHMP6 EIF2AK3 CRYBB2 TDRD3 NAA50 RBFA COG2 SRSF9 MRPS22 GPRIN3 BUB3 PHF21A COMMD7 TMEM64 FAH NCAPG MROH1 MTMR14 UBL7 MDFI IL17RC IFT80 CIB2 C5orf52 UBA5 SPOCK3 FLACC1 MED19 PAN2 TTC39B LRP4 REEP1 ZNF25 GEM MAN2A2 SPOCD1 KCNA3 NR1I2 SPATA7 CABCOCO1 OR5AS1 PACSIN2 NUFIP1 CRYBA4 TRIAP1 C11orf68 RAP2B NSA2 FERD3L ADNP2 HARBI1 CD300LF MAP1B RPRD1B HEY1 CFAP418 SEC31A MEOX1 HDDC2 ANO6 MOB4 CATSPER1 FAM216A WDFY3 MORN3 RABL6 RNF7 COQ2 SLCO3A1 TOM1L1 PRXL2A IFT81 SLC68A1 CD5L LRRTM3 METTL21A CCDC50 ARHGAP35 NBEAL2 TTC14 ATOSA CNGB3 RNF4 SLC39A5 ARHGAP20 TAF5L MPHOSPH9 NRG4 NT5C3B RASGRP2 NAGA CDC45 NCKAP5 LYPD1 RCN2 SLC39A7 SRGN TYK2 COMMD4 ADGRA1 DNMT3B MMAB PRKN MED1 DYNLL2 MEIOC ZBTB2 OR51M1 MOK AAGAB PACSIN3 FAM149A QTMAN MYPOP LCP1 IFT27 TM4SF4 TBC1D12 ADO SYCE1 EDC3 TDRD9 RSPO2 NRARP FOXI2 LPO KCNH4 SMARCD2 CBX1 TUSC1 ICAM2 MTFP1 DTX3L CFAP73 POLD4 MUC13 GPATCH8 ZNF248 ESYT1 HSD17B13 ARPC4 STRADA FHL3 MAN2C1 FDX2 PATL1 EPN3 ADAMTS14 SEMA3A NRBF2 IQCB1 SCHIP1 ANKDD1B ZC3H10 PRDX5 PTGER1 PITPNM1 RMND1 ANAPC5 SLC49A4 DENND2D EPB42 EFTUD2 IQCC VHL FBXO8 TSHZ1 GBF1 LUC7L3 BIN2 HNRNPD RAB36 TM2D3 UBXN4 VPS8 DENND3 HNRNPDL GPR156 CNPY1 AKAP19 SHH BLM RPL35A PSMC3IP MED10 GPR152 PTPN9 SKOR1 GFI1 DNASE2 DDIT4 RRM2B PIBF1 CHCHD1 ARFGAP2 CRELD1 CECR2 LYPD5 RABAC1 YDJC FOXP4 GHITM SYT6 TSC22D2 NANOS3 LEMD3 EIF3D EVI5 ACOD1 DNTT LMLN VAMP5 MGMT AKT2 EHD1 CD2AP INPP5A HMGB2 VMP1 GABBR1 C1QL1 BRD2 CPEB1 MITD1 TIMMDC1 CFAP100 SMARCE1 DCAF15 TNS4 CDHR1 ENTHD1 ST6GALNAC1 DDHD2 SPATA32 FES

Column: pone.0074879.s001.docx-3-Gene
Genes (690): PATL1 ZNRF3 EPN3 ELAPOR2 SMARCE1 SKAP1 CRYBB3 MINAR1 STXBP6 C5orf34 DPCD ZRANB3 REDIC1 PDZRN4 PARVB UROC1 UBR1 C1orf94 SPATA7 CEP170B RAB36 SCARF2 HTRA1 C11orf68 CCNB1IP1 KATNAL2 ALKBH2 FUOM TP53BP1 ANKRD9 GDPGP1 HECTD1 SLC39A4 CATSPER1 MAN2A2 EVI5 SPOCK3 CCDC122 STOX2 DDX50 NABP2 SYCE1 SCEL HEG1 ABCA6 METRNL RNF103 CYB5R3 SSB ZNF644 STOML1 CECR2 CBX5 TRAPPC2L FAM13A MSI2 SLC39A13 ZNF740 SLC12A6 HELT EPHB1 GLYATL2 BCAS3 PPM1E DEAF1 AATF APPBP2 GPR156 SIRT1 SORBS3 SLBP MED12L PPIP5K1 KBTBD7 ADD3 FDX2 ANKRD37 ESYT1 CENATAC RNF26 WIPF2 TMEM108 RANBP1 TBC1D16 SLC49A3 FAM180B FANK1 CNPY2 TYK2 ECHS1 FREM1 FAH ELMOD3 TM2D2 MELTF FBXO21 PCDH8 AKT2 PPP2R3A ASCL3 CHKA IL27RA PRDX5 NPTX1 ABI3BP GCSAML FAM117B C19orf53 MED19 ANO6 GPRIN3 AP3B2 SEZ6L ZNF45 RAP2B MROH1 CYTH1 RIC3 RPP25 GLMN CD2AP LMLN MEN1 HSD17B13 SDK2 MTRF1 COMMD7 KLF5 CHCHD1 PARP2 CYC1 PRKN EIF3D ADGRB3 KSR2 TTBK2 DOK7 STRC PSTPIP1 CDC27 DIS3 UBR7 TPCN2 SCAMP2 TCAP TTLL1 CC2D1A NSMF YJU2B INPP5A TWIST1 TRAPPC9 WFS1 REEP1 HEATR1 PMS1 VPS26A VSTM2L HSP90AA1 SMPD4 CPSF1 MTHFD2L FHIP2B GLYAT CNGB3 CBX1 UBXN4 IPO4 SEC24C FBXL6 MUC4 KCTD17 BOLL ADK HIC2 RNF157 KLHDC4 YPEL1 CDK2AP2 SMAGP MFAP3L ZNF516 IFT81 TMEM64 TSHZ1 HMCES THBS2 C6orf132 ADD1 CRACDL IFT27 RAB3GAP1 MEIOC SSH1 IFIT1 PKDREJ KNDC1 CDAN1 TMEM129 TSPO NUP98 UTF1 IFIT5 TBKBP1 SMAP1 MYCBPAP HECTD4 CACNG4 SCUBE1 UBR3 DNMT3B GNA13 YPEL4 GATD1 MRTFA UNC45A FGF19 SAMD4B CCDC50 ZDHHC3 HFM1 UBTD2 ST13 TSC22D2 SLC39A11 FAM222A DAPL1 MPST KLHL41 SGMS1 LMTK1 ACSL1 DHX8 ELL3 HOMER2 KMT5A NPAS1 EXTL3 SNRNP40 RILPL1 NEURL1 TNFAIP2 CD86 PMM1 MDFI CHMP6 EPHX2 DNAH11 MYO18B SLC49A4 CD300LB FAM20A TRIM21 PCLO TDRD3 PIBF1 SPRING1 GRXCR1 SF1 SPRYD3 TFG RABL6 YDJC CELF1 TMEM41B ZNF692 SPOCD1 DRG1 FES LRCH3 STRA6 RAD51C FAM149A BCL2L13 BTRC ATG7 PLA2G6 LHPP FGF3 VPS28 TWF1 RCCD1 PTK2 NOVA1 TLR3 SUN2 SNRPA1 CARF CPS1 PEX16 DMXL2 ICAM3 OTUB2 TBC1D8 EHD1 KANSL1 WDR27 AKAP19 OR5AS1 DDX21 NRG3 PCDH15 EXD3 TIAM2 WDFY4 DPYSL2 LEUTX IGSF11 DBNDD1 LMO7 TMUB2 CACNB1 NRXN2 EIF4EBP2 SEMA3A MAP3K13 TTC39B TEX101 MSRB3 COQ10A FSD2 EXOC7 UQCRB PRPSAP1 SPATA32 ANAPC13 REV1 TGFBR3 SHANK2 XRCC3 TM4SF4 CALCOCO2 TEP1 DNAJB8 LZTR1 SF3B3 NR1I2 VIRMA ST8SIA2 MGMT CER1 PXN SLC39A14 CD8B APOBEC3F PLEKHM3 ERGIC1 BAIAP2L2 PLCL1 DYNLT2 ULK3 CNOT11 SETD5 CACNG2 RAVER1 LCP1 AGAP2 FLACC1 SLC12A8 ADAMTS14 AGBL2 FOXH1 TSC22D1 TMEM184B LARS2 KBTBD6 CNPY1 PTX3 MPEG1 TRIOBP CREG2 VPS8 PITPNC1 NEK1 USP39 BAG4 COIL GSK3B DENND3 EREG PITPNM1 NCK2 CEMIP TOM1L1 NANOS3 ZCCHC17 NGFR SLC26A11 KREMEN1 HARBI1 PLAAT1 RTP1 SLC39A5 CFAP418 FRMD3 NCKAP5 C11orf24 SLC66A2 LUC7L3 PTPN9 TSPAN14 LRRTM3 TMEM131 PRKD2 EFEMP2 PRRG4 CDC42BPG NOSTRIN DLG1 IL17RA POLD4 TNIP2 ART5 SPATA20 TDRD9 PCSK6 IQCB1 MAMDC2 EGFL7 SUFU UBQLNL MBL2 CES1 MGAT4A EGLN3 MAPK10 TRIAP1 COPZ1 IQCJ QSER1 PHF21B STARD3 MEOX1 SAMD8 RCN2 PLCD3 DNASE2 NELFA BICDL1 GLRX3 MYO15A SYCE2 WDR97 CCAR2 TLNRD1 SYK UCHL3 FRMD5 EXOSC6 DGCR8 ZSWIM8 ZDHHC8 POLR3H ST6GALNAC1 MORC1 SLC16A8 SYT6 WDFY3 AS3MT PDE10A RNF181 UBL7 FETUB MAF1 PAN2 CDC42EP4 RMP64 ZP4 ZDHHC19 PPP1R13B LRMDA TGOLN2 RUVBL1 RFX8 EFCAB6 DOK2 SEMA4B CD300LF TANGO2 ZNF365 TRAF2 ADGRA1 FIBP CCDC63 RBM20 EIF2S1 MMP16 MTMR3 PIP4P2 PSTK NPEPPS TBCD GRIN2B TMEM163 COL19A1 MRPL21 NRARP BRD2 POLR3D AIFM3 PTCD2 KLHL22 DGKE SERINC4 CDC45 CCDC183 PIP4P1 ZNF215 KIFBP NOL11 TDP1 TSPAN15 CRYBA4 CNNM2 HPS3 MYLK FAM135B TM2D3 MRPL27 TANC1 MED13L CTNNBL1 MAMDC4 STK32C NUDT8 TEX2 SH3BP5L C5orf52 ZFTRAF1 LTO1 PCYT1A SCUBE2 STAC2 ZSWIM4 MRM1 PTPMT1 DOCK1 ARHGAP20 TRIM25 LRRC58 BMS1 ZMIZ1 PPP1R1B PPIG TRAPPC4 TBX10 EIF1 UQCR10 UPK2 ERN1 SECISBP2 RAD23A CDH17 FOXI2 DHX34 MBNL1 GET3 SCHIP1 NCAPG FAM178B GPATCH8 KLHL33 TMEM134 CPEB1 PDLIM2 GNAZ FN3KRP KNG1 EIF1AD ANKRD33 CEP63 SFI1 POU6F1 PC SLC14A2 AFG1L BEST2 UBQLN3 CLSTN2 EWSR1 DDHD2 ARMC8 COMT EDC3 ARID2 HNRNPDL APOD TFRC FOXR1 TTC9B FOXP4 SPECC1L EVPL KMT5B VCF1 PLEKHA3 FERD3L RPN1 TRIM58 PITPNM2 PIAS1 OSGEP SPRYD4 DMTN PDS5B REST SVOP PDGFRL GABBR1 PTPRE GGNBP2 ICE1 SEMA3E BTBD1 HDHD5 TSPAN13 TSSK2 LPO CNTNAP1 UBTF SH2D4B TUSC1 SLIT2 MAP1B CACNG5 BCCIP ZDHHC7 SH3PXD2B RMND5A CA1 EEFSEC ALCAM SETBP1 GLTP ATRNL1 ARNT2 KPNB1 SRP68 MFAP1 TXN2 TPRG1 FREY1 RPL35A GRIN2C CATSPER2 PHF21A CYTH4 TSGA10 ZXDC UTP4 RASGRP2 AVEN CDH23 ZNF518B GNB5 ARHGAP27 VPS37B TCERG1L EVC2 SAMD14 STAT5B PALD1 OR56A1 SNX25 SPIRE2 SHISAL1 OR51M1 HEATR5A MICU3 NAA25 MAP2 ASPNAT ZNF511 HSPBAP1 CRYBB2 TRIM42 CDCP1 SLCO3A1 EMID1 GUCD1 WBP1L ADAMTS7 ESCO2 DGKZ ARID5B FGF4 MAP4K2 EXOC6 STOX1 PTGER1

Column: pone.0074879.s001.docx-14-Gene_Name
Genes (59): NPEPPS MRPL27 TCAP VMP1 SPATA20 NGFR SAMD14 IKZF3 WIPF2 SKAP1 TOM1L1 CBX1 LUC7L3 COIL SPOP PPM1E LPO RSAD1 PPP1R1B LRRC59 BCAS3 MED1 MYCBPAP EPN3 RAPGEFL1 GGNBP2 CASC3 TBKBP1 CACNB1 MRM1 VEZF1 ANKRD40 TBX21 APPBP2 DYNLL2 ANKFN1 UTP18 WFIKKN2 RAD51C SRSF1 PNMT DHX40 COPZ2 STARD3 MSI2 DGKE ACSF2 PLXDC1 LRRC46 MIEN1 TRIM25 MMD KPNB1 SP2 CSF3 AATF CALCOCO2 STAC2 KAT7

Column: pone.0074879.s001.docx-15-Gene_Name
Genes (52): DEAF1 MAP4K2 C11orf24 CDK2AP2 CHKA PC NPAS4 NUDT8 TESMIN FGF3 EFEMP2 PELI3 MRGPRD LTO1 EIF1AD TPCN2 EHD1 NAALADL1 MRPL21 GATD1 GPHA2 YIF1A C11orf68 TBX10 GPR152 PIDD1 PTPRCAP RASGRP2 SPTBN2 RIN1 ZNHIT2 SHANK2 PRDX5 RNASEH2C MAJIN KMT5B FGF19 MEN1 CDC42BPG CATSPER1 PITPNM1 FIBP FGF4 SCYL1 SF1 CDCA5 NRXN2 TMEM134 POLD4 DPP3 CATSPERZ CCS

Column: pone.0074879.s001.docx-16-gene
Genes (6): ELL2 HMGA2 CES1 GCG ECI2 TIAM2
